Paper: PMC7060784
Gene lists read by software from the paper's tables and supplementary files (Rummagene). Names were converted to human gene symbols, whatever the organism studied; row order is not kept.

Column: v1.xml-Table_2-Gene
Genes (6): FOXP3 GZMB ICOS IFNG IL10 IL4
